Paper: PMC11338061
Source: Rummagene, which extracts columns of genes from supplementary tables. Genes are given as human symbols even where the study used another organism, and not in the table's order.

Column: mmc8.xlsx-Sheet1-Supplementary_Table_S8_Human_homolog_of_mouse_candidate_genes_for_each_tumor_phenotype
Genes (273): ABCB5, ACBD6, ACMSD, ACSL3, ADCY10, ADGRL2, AFAP1L2, AGAP1, AGFG1, AGPS, AGRN, ALDH9A1, ALPG, ANKFN1, ANKMY1, ANO7, APBB2, APOBEC4, ARHGAP44, ARHGEF16, ARID1A, ASB1, ASB18, ATAD2, ATG16L1, ATG3, ATG4B, ATP1B1, BCL2, BLZF1, BRINP3, CACNA1E, CACNA1S, CAMSAP2, CAPN10, CARNMT1, CCDC93, CD247, CD55, CDH20, CDH7, CDK11B, CEP350, CFAP221, CFAP74, CFH, CLASP1, CNTN2, COP1, CRB1, CROCC2, CSMD2, CSRP1, CUL3, DBI, DCAF5, DCAF6, DCLRE1A, DCUN1D4, DDX18, DGKD, DIS3L2, DNAH11, DNM3, DOCK10, DOK6, DPP10, DPY19L3, DRC11, DSCAM, EIF2D, EIF4E2, ELK4, EMP1, EPAS1, EPB41, EPB41L1, EPB41L5, EPHA4, F5, FAM110D, FAM78B, FARP2, FARSB, FCAMR, FER1L6, FMO1, FMO4, FSHR, FSTL5, GADL1, GAS7, GDI2, GIGYF2, GLI2, GLUL, GNB1, GOLIM4, GORAB, GPC1, GPR161, GPR35, GPR39, GRIN2B, HDAC4, HDLBP, HMCN1, IFT54, IGFN1, IL24, ILDR2, ING5, INPP5D, ITGA9, ITGAE, ITGB8, JPH2, KCNK15, KCNQ3, KCNT2, KDSR, KIF14, KIF1A, KIFAP3, KLF12, KSR2, L3MBTL1, LAMC1, LEMD1, LHX4, LMX1A, LONRF1, MAEL, MEGF6, METTL16, MGAT5, MKKS, MORN1, MPZL1, MSI1, N4BP2, NCKAP5, NDUFA10, NEK7, NEU2, NEU4, NFASC, NGEF, NHLRC2, NME7, NOS1AP, NR5A2, NRXN1, NSMCE2, NUCKS1, NYAP2, OSBPL10, OXR1, PAM, PASK, PBX1, PCGF5, PCSK5, PDGFB, PER2, PFKFB2, PHACTR4, PHF20, PHLPP1, PIGN, PIGR, PIGU, PIK3C2B, PLA2G4A, PLCH2, PLD1, PLEKHS1, POU2F1, PPARGC1A, PPM1L, PPP1R7, PRKCZ, PRRC2C, PRRX1, PRUNE2, PTP4A3, PTPN4, PTPRN2, PTPRT, RABGAP1L, RALB, RALGPS2, RAMP1, RASGRF2, RASSF5, RBBP5, RBFOX3, RCSD1, RELCH, RELL1, RER1, RERG, RGL1, RGS16, RGS21, RGSL1, RPRD1B, RTKN2, RTN4RL1, RTTN, RUNX1, RXRG, SAG, SCTR, SCYL3, SEPSECS, SEPTIN2, SERINC5, SERPINA9, SERPINB11, SHCBP1L, SHISA6, SLC45A3, SLC45A4, SLC9A1, SLX4IP, SNAP25, SNED1, SNORC, SOX13, SPPL3, SRGAP2, STEAP4, STK11IP, STK25, STMN1, STX6, STYXL2, SWT1, TBC1D1, TGM2, THAP4, THSD7B, TIPRL, TMC1, TMCC2, TMEM163, TMEM243, TMEM9, TNFRSF11A, TNFRSF21, TNR, TNRC6C, TRAK1, TRMT1L, TRPC4AP, TRPM3, TRPM8, TTI1, UBE2F, UBE2J2, UGT1A10, UGT1A9, ULK4, UQCC1, USP36, VWA2, WDFY1, XPR1, ZBTB41, ZCCHC17, ZFYVE16, ZRANB3

Column: mmc8.xlsx-Sheet1-Unnamed_1
Genes (188): ABCC3, ACSL1, ADAM20, ADO, AFAP1L2, AGRN, ANGPT1, ANK3, ANKFN1, APBB2, ARHGEF10, ARID5B, ASAH1, ASAP1, ATAD2, ATP10A, ATXN7L1, BACE2, BRINP3, C2CD2, CADM1, CADPS2, CAMSAP2, CAP2, CAPN13, CD55, CDK11B, CDK8, CDS2, CEP350, CFAP221, CFAP74, CFH, CHD1L, CLASP1, CRB1, DCAF13, DCLRE1A, DCTD, DCUN1D4, DGCR8, DLC1, DNM3, DOCK2, DOK6, DSCAM, EBF2, ENPP6, ERBIN, F13A1, FAM135B, FAM20B, FAM3B, FAM81A, FAM8A1, FCAMR, FER1L6, FSTL5, GABRG2, GDI2, GLT8D2, GNB1, GOSR1, GRIK4, GRIN2A, HCFC2, HMCN1, HMGCR, HYCC1, IGSF3, IL24, IRF2, JMJD1C, KCNIP4, KCNK15, KCNQ3, KCNT2, KDM1B, KIF13A, KLF12, LAMC1, LCORL, LHFPL3, LHX4, LRRC66, LRRFIP1, MAST4, MFHAS1, MGAT5, MKKS, MORN1, MX2, N4BP2, NCKAP5, NDRG4, NEDD4L, NEK7, NFASC, NIBAN1, NLN, NOS1AP, NRF1, NSMCE2, NUP153, NXN, OXR1, PBX1, PCM1, PER2, PFKFB2, PIGR, PKHD1L1, PLA2G4A, PLCH2, PLEKHS1, PPARGC1A, PPFIA2, PRDM15, PRKCE, PRKCZ, PTP4A3, PTPRT, PTPRZ1, RABGAP1L, RALGPS2, RAP1GAP, RASGRF2, RBPJ, RELL1, RER1, RGL1, RGS21, RHOBTB1, RNF144B, RORA, RPRD1B, RTKN2, RTN4R, RTTN, RUNX1, SEPSECS, SERINC5, SERPINC1, SGCZ, SHCBP1L, SLC39A11, SLC39A14, SLC45A3, SLC45A4, SLC9A9, SLIT2, SLX4IP, SLX9, SPPL3, SREK1, SRGAP2, STEAP4, STX6, SV2C, SYCP1, TANGO2, TBC1D1, TENM3, THSD7B, TMEM130, TMEM167A, TMEM243, TMPRSS2, TNR, TRAPPC13, TRMT1L, TSEN15, TTI1, TXNRD1, UBE2J2, UBE3B, UCHL5, UFSP2, UNC13C, VAT1L, VWA2, WWOX, XRCC4, ZBTB21, ZBTB37, ZBTB41, ZDHHC8, ZFYVE16

Column: mmc8.xlsx-Sheet1-Unnamed_2
Genes (168): ABCA13, ABHD12, ABHD5, ACVR2B, ADAM22, ADCY1, ADCY2, ANKRD36, ANO10, AP1B1, ATAD1, ATP8A2, BCKDHB, CACNA2D3, CAMK2B, CCDC146, CCR3, CCR9, CERS6, CNTNAP3, COL12A1, COL7A1, CPEB3, CR1L, CRYL1, CSRNP1, CTDSPL, CTNNB1, CX3CR1, DCAF17, DDX43, DLEC1, DMRT1, DNAL4, DOCK8, EIPR1, ENTPD3, ERCC6L2, ERICH2, ERO1A, EXOG, EXT2, FAM193B, FAM227A, FASTKD1, FBXO11, FMN1, FYCO1, GABRB2, GADL1, GAL3ST1, GALM, GASK1A, GLIS3, GOLGA4, GPR137C, HIGD1A, HMGN3, HORMAD2, HPSE2, IBTK, IFIH1, IKZF1, IP6K2, ITGA6, ITGA9, ITPR2, KANK1, KIF13A, KIF15, KMT2C, KMT2E, LARS2, LCA5, LHFPL3, LIMD1, LRP1B, LRP2, LRRC4C, LYZL4, METAP1D, METTL8, MOGAT1, MPHOSPH8, MSH2, MTMR3, MYO3B, MYO6, MYRIP, NCKAP5, NCKIPSD, NF2, NIPSNAP1, NKTR, NLRP5, NOSTRIN, NSD1, OSBP2, OSBPL10, OXSR1, PES1, PGM5, PLCD1, PLXNA2, POM121L12, POMGNT2, PRKAG2, PRKAR2A, PRKG1, PRXL2C, PTDSS1, PTPRJ, PTPRT, RAB24, RBMS3, RELN, RNF144B, RNF215, ROR2, RPS6KC1, SACM1L, SCN10A, SCN11A, SCN2A, SCN5A, SEC14L2, SEC14L4, SF3A1, SLC16A7, SLC22A14, SLC25A38, SLC5A1, SLC71A2, SNRK, SOCS5, SORCS3, SRPK2, ST13, STYX, TBC1D31, TCN2, TENM2, TGFBR2, TGM4, TMEM184B, TOPAZ1, TRAF5, TRAK1, TTC17, TTC21A, TTK, UIMC1, ULK4, UNC5A, URGCP, VIPR1, VIT, VSTM4, VWC2, WDR48, XYLB, ZDHHC20, ZDHHC3, ZMAT5, ZNF346, ZNF35, ZNG1A, ZPBP

Column: mmc8.xlsx-Sheet1-Unnamed_3
Genes (167): ABCA13, ABHD12, ABHD5, ACSL3, ACVR2B, ADAM22, ADCY2, ANKRD36, ANO10, AP1B1, ARHGEF16, ATAD1, BCKDHB, CACNA2D3, CAMK2B, CCDC146, CCR3, CCR9, CERS6, CNTNAP3, COL12A1, COL7A1, CPEB3, CR1L, CRYL1, CSRNP1, CTDSPL, CTNNB1, CX3CR1, DCAF17, DDX43, DLEC1, DMRT1, DNAL4, DOCK8, ENTPD3, ERC2, ERCC6L2, ERICH2, ERO1A, EXOG, EXT2, FAM193B, FAM227A, FASTKD1, FBXO11, FMN1, FYCO1, GADL1, GAL3ST1, GASK1A, GLIS3, GOLGA4, GPR137C, HELLS, HIGD1A, HMGN3, HORMAD2, HPSE2, IBTK, IFIH1, IKZF1, IP6K2, ITGA6, ITGA9, ITPR2, KANK1, KIF13A, KIF15, KMT2C, KMT2E, KPNA1, LARS2, LCA5, LHFPL3, LIMD1, LRP1B, LRP2, LRRC4C, LYZL4, MEGF6, METAP1D, METTL8, MOGAT1, MRTFA, MSH2, MTMR3, MYO3B, MYO6, MYRIP, NCKIPSD, NF2, NIPSNAP1, NKTR, NLRP5, NOSTRIN, NSD1, OSBP2, OSBPL10, OXSR1, PES1, PGM5, PLCD1, PLCE1, PLXNA2, POM121L12, POMGNT2, PRKAG2, PRKAR2A, PRKG1, PRXL2C, PTDSS1, PTPRJ, PTPRT, RAB24, RBMS3, RELN, RNF144B, RNF215, ROR2, SACM1L, SCN10A, SCN11A, SCN2A, SCN5A, SEC14L2, SEC14L4, SF3A1, SLC16A7, SLC22A14, SLC25A38, SLC5A1, SLC71A2, SNRK, SOCS5, SORCS3, SRPK2, ST13, STYX, TBC1D31, TCN2, TGFBR2, TGM4, TMEM184B, TOPAZ1, TRAF5, TRAK1, TRIOBP, TTC17, TTC21A, TTK, UIMC1, ULK4, UNC5A, URGCP, VIPR1, VIT, VWC2, WDR48, XYLB, ZDHHC20, ZDHHC3, ZMAT5, ZNF346, ZNF35, ZNG1A, ZPBP

Column: mmc8.xlsx-Sheet1-Unnamed_4
Genes (12): APBA2, ASTN1, CEP170, DNAH14, MGAT4D, NEMP2, PAPPA2, RALGPS2, RNF150, SMARCA5, TRMT1, USH2A
